Paper: PMC9098642
Source: Rummagene, which extracts columns of genes from supplementary tables. Genes are given as human symbols even where the study used another organism, and not in the table's order.

Column: 41598_2022_Article_12075.nxml--Unnamed_0
Caption: PVF and non-PVF patients significantly differed in any of the analysed inflammatory-related proteins (Table **3**)  Inflammatory-related protein values in healthy subjects and non-PVF and PVF patientsIL10RBIL18R1PDL1CXCL5TRANCEHGFIL12BMMP10IL10TNFCCL23CD5CCL3FIt3LCXCL6CXCL104EBP1SIRT2CCL28DNERENRAGECD40IFNgammaFGF19LIFMCP2CASP8CCL25CX3CL1TNFRSF9NT3TWEAKCCL20ST1A1STAMBPADATNFBCSF1
Genes (34): CCL4 TNFSF14 IL17C CXCL9 GDNF CCL7 KITLG CD6 SLAMF1 AXIN1 TNFSF10 FGF23 IL18 CCL11 CXCL1 CD244 VEGFA CST5 IL17A IL6 OSM CXCL8 TNFRSF11B CDCP1 CCL19 FGF5 IL7 IL15RA LIFR MMP1 CCL2 FGF21 CXCL11 CD8A

Column: 41598_2022_Article_12075.nxml--Unnamed_4
Genes (33): CXCL6 DNER CXCL10 STAMBP CSF1 CCL23 LTA CCL20 IL10 CXCL5 CCL28 FGF19 CD40 CD5 CX3CL1 HGF IL10RB CASP8 CCL25 CD274 IL18R1 ADA TNFSF12 TNFSF11 SULT1A1 SIRT2 IL12B S100A12 TNFRSF9 MMP10 CCL3 TNF LIF

Column: 41598_2022_12075_MOESM2_ESM.docx-8-Assay
Caption: human blood samples from non-PVF patients (n = 9) and PVF patients (n = **1**)  Supplementary Tables
Genes (37): CD8A CXCL9 LIFR CCL11 CCL7 CCL19 CDCP1 TNFRSF11B IL17A CCL2 AXIN1 IL6 CST5 CXCL8 IL7 CD6 IL10RB CXCL1 VEGFA IL10RA IL17C CCL4 TNFSF14 CCL13 CD244 IL18 KITLG OSM TSLP IL2RB GDNF IL2 IL20RA CXCL11 TGFA SLAMF1 TNFSF10

Column: 41598_2022_12075_MOESM2_ESM.docx-8-Assay_1
Caption: human blood samples from non-PVF patients (n = 9) and PVF patients (n = **1**)  Supplementary Tables
Genes (40): IL13 STAMBP SIRT2 ADA IL33 CD40 LTA ARTN CXCL10 IL12B FGF19 DNER CCL3 MMP10 CXCL6 CSF1 CD5 TNFSF11 IL4 NTF3 IL10 CCL8 CCL28 LIF IFNG CD274 SULT1A1 CX3CL1 CCL23 HGF CCL20 TNF IL5 NGF CCL25 S100A12 TNFSF12 TNFRSF9 NRTN CXCL5
